Source: Rummagene, which extracts columns of genes from supplementary tables. Genes are given as human symbols even where the study used another organism, and not in the table's order.

Genes (19): FCGR2A, GCSAM, IFNAR1, S1PR1, LAT, CD8A, ASAP2, STING1, JAK1, IFITM3, TLR2, STAT3, CCR5, CD36, CD81, TNFRSF21, TNFRSF1A, CD274, CD4
Column: rsob.200411.nxml-Table_1-Unnamed_0
Caption: the roles of S-palmitoylation in the regulation of immune protein function in immune cells (**table 1**)  S-palmitoylated immunity-associated proteinsT cellsCD4CD8LckFynLATFasFasLPD-1B cellsCD81HGALimmune receptors and adaptersPD-L1TLR2MyD88STINGNOD1/2FCGR2AASAP2CD36β1-adrenergic receptorCCR5S1PR1IFNAR1JAK1STAT3TNFR1immune effectorsIFITM3TNFαDR6DR4

Paper: PMC8061762
